Paper: PMC3141232
Gene lists read by software from the paper's tables and supplementary files (Rummagene). Names were converted to human gene symbols, whatever the organism studied; row order is not kept.

Column: gkr083.nxml--RNA
Caption: and then used for gene-specific PCR amplification of meiotic spliced transcripts (Figure 2 and **Table 1**)  Meiotic mRNA splicing efficiency: effects of tgs1ΔAMA1MER2MER3HOP2REC114MEI4REC102DMC1PCH2SAE3SPO1SPO22MND1SRC1
Genes (8): PSMC3IP, DMC1, MEI4, SWI5, MND1, REC114, HFM1, CD151
